Paper: PMC11427076
Source: Rummagene, which extracts columns of genes from supplementary tables. Genes are given as human symbols even where the study used another organism, and not in the table's order.

Column: v1.xml-Table_1-Gene_Symbol
Genes (10): ESR1, ESR2, ACTA2, CASP3, RPL19, AR, TCF7L2, BCL2, INS, BAX
